Paper: PMC12066244 (part 3 of 11)
Gene lists read by software from the paper's tables and supplementary files (Rummagene). Names were converted to human gene symbols, whatever the organism studied; row order is not kept.

Column: FSN3-13-e70239-s001.xlsx-2-Unnamed_42
Genes (150): ABCA7, ACAT1, ACSL3, ACSM2B, ADD3, AGGF1, AIFM3, AKR1B10, ALDH1A1, ALDH1A3, AMACR, AMD1, AQP9, ASMT, ASPA, BAHD1, CA12, CA7, CBL, CDKN1B, CEBPB, CGB8, CNNM1, CSAD, CTDSP2, CXCL8, CYP17A1, CYP1A1, CYP2C18, CYP2C8, CYP2C9, CYP2U1, CYP46A1, CYP4B1, CYP51A1, DCSTAMP, DDX17, DIP2B, DMC1, DPYD, DTYMK, DUSP29, EFCAB9, ENO3, F12, GFOD2, GHRL, GLRX2, GPX8, GRP, GSR, GZMK, H2AB2, HADHA, HDAC3, IFFO2, IFI30, IMPA1, INSIG1, IRAK3, KAT5, KAT6B, KLHL27, KLRB1, KMT2A, LGALS3, LTA, MAK16, MCCC2, MDH1, MIOS, MPP1, MRPL2, MSH4, MTIF2, MTR, NDOR1, NDUFV2, NIT2, NME8, NMS, NNT, NOS2, NSD3, NTMT2, OR14C36, OR5B12, PDE6C, PDGFRA, PDK4, PECR, PFAS, PGD, PI16, PLA2G6, PLOD2, PNPLA6, POLR3A, POTEF, PPIB, PRDX6, PRKACA, PRKCA, PRSS22, QTGAL, RAB11B, RAB6B, RAD23A, RAP2B, RELN, RMI1, RNF11, RPGR, RPL10A, RSPO1, SCTR, SDAD1, SDR42E1, SLC26A1, SLC2A6, SLC30A5, SLC47A1, SLC9A3, SORD, SPICE1, SPTLC1, SREBF2, SRR, SRSF1, SUMF1, TAP1, TDRD5, TMPRSS11E, TOP1MT, TPM3, TPSD1, TRPM5, TUBA1B, TXNRD2, TYR, UBE2S, UTP18, VAMP7, VAT1, VDAC1, WIPI2, WRN, XDH, YBEY, ZNRF3

Column: FSN3-13-e70239-s001.xlsx-2-Unnamed_43
Genes (151): ABHD4, ACADSB, ACCS, ACER3, ACOT13, ACOXL, ACSL4, ACTL10, ACY3, AKR1B1, ALDH3B2, ALOX12, ALPG, AOPEP, ARL5C, ATP13A1, ATP1A4, AXIN2, BCAT2, BEST1, BNC2, C1RL, CA4, CACNA1I, CCN2, CDK6, CFB, CHEK1, CHMP1A, CKS2, CLPB, CNN1, CP, CPNE7, CPT2, CRYM, CUL9, CXCL8, CYB5B, CYP1A1, CYP2C8, CYP2C9, CYP3A43, CYP4F3, CYP51A1, DBF4, DCLRE1A, DDO, DDX50, DHDDS, DHRS4L2, DIP2A, DPYS, DRAP1, EHMT1, EIF5B, ELOVL4, FFAR4, FKBP1C, GBE1, GNAI2, GPT, GPX8, GSK3B, HAGHL, HMGCR, HTR1B, ICAM1, IMMP1L, IVL, KCNH1, KLHL27, KLRB1, LTA, MAPK3, MAPT, MAVS, MC1R, ME1, MOG, MORN3, MRAS, MVD, MYBL2, MYL1, MYO9A, NAGS, NEDD9, NES, NF2, NME8, NOS2, NOS3, NPFFR1, NSUN7, NUDT11, OLAH, OPA3, OR2W3, OR51G1, PIGG, PLEKHM1, PLOD1, PLOD2, PLPP5, PPM1A, PRSS21, PSMD9, PTPRZ1, PUM2, RAB25, RAB43, REG1A, RHCG, SARS2, SCD, SERGEF, SHE, SI, SLC13A1, SLC26A3, SLC29A3, SLC30A5, SLC45A1, SLC6A19, SLC9A1, SLIRP, SPPL3, SRM, STAT5A, TFB2M, TG, TIMM10B, TLE3, TLR2, TMEM245, TPSD1, TRMT61B, TRPM3, TXK, TXNDC2, TXNRD2, TYR, UBE2E2, UGCG, UGT1A1, UGT1A4, UGT1A5, USP14, VAMP5, WIPI1

Column: FSN3-13-e70239-s001.xlsx-2-Unnamed_44
Genes (146): AADACL2, ABCA1, ABHD5, ACLY, ACMSD, ACOT13, ACSBG1, ACTA1, AHCY, AHSG, AIFM1, AIRE, AKR1B1, AKR1D1, ALDH1A1, ALDH1L2, ALOX12, ALPI, AMDHD2, ANO5, APEX2, ASMT, ATAD3B, ATM, ATP6V1C2, AVP, BDKRB1, C1RL, CCNK, CCR1, CD84, CDC34, CDK2, CDK20, CDKN1B, CHML, CMTM7, COQ4, CPT2, CTH, CYP11B2, CYP2B6, CYP2J2, CYP4F22, DHX15, DNAJC18, DNAJC2, EIF4A3, EML4, EPHB1, EPRS1, ETFDH, FOXN4, G6PD, GBA1, GBE1, GINS4, GLI1, GLO1, GSTA2, HMGCLL1, HMGCR, HNMT, HSP90AA1, HSPA9, IARS1, ICAM1, IDI2, IFNG, IL15, ITGAD, KAT6B, KCND2, KIF3C, KRT74, LHX3, LUZP1, MCAT, MCRS1, MDH1, MECR, MGLL, MMP11, MT-CO2, MTHFS, NEMF, NLRP3, NME8, NOS3, NOVA1, NUS1, OCM2, OR5K4, PCCA, PDCD6, PGAM4, PGK2, PGS1, PHF11, POLI, PPAT, PRKCA, PROKR2, PUS10, RAB25, RAD23B, RDH11, RNF113A, RSPH1, RTKN, SAT1, SCNN1G, SDK1, SETMAR, SLC1A2, SLC2A6, SLC30A3, SLC39A5, SLC3A2, SLC5A7, SLC6A19, SLC9D1, SNCA, SP1, SRSF9, STC1, STK17A, STX1B, TAP2, TBXAS1, TEAD3, TKFC, TLE5, TMPRSS11D, TMX3, TNFAIP6, TPSD1, TXK, TXNDC8, TXNRD2, UGT1A8, UGT3A1, VAMP2, VAMP4, VN1R1, YBX1

Column: FSN3-13-e70239-s001.xlsx-2-Unnamed_45
Genes (151): ABCA6, ABCC12, ABHD12, ABHD3, ACAT1, ACSM5, ACTL7A, ADCY8, ADPRM, AGPAT4, AIMP1, AKR1B1, ALAS2, ALPG, AMACR, ARF4, ATP9B, B3GALT4, BLK, CD74, CD84, CDC42BPB, CDK13, CER1, CES3, CFTR, CHRM1, CLEC1B, COLEC10, COX17, CSTF3, CYB5B, CYP24A1, CYP26C1, CYP2A6, CYP2B6, CYP2R1, DAD1, DAGLB, DHX30, DNAJB6, DPYD, DPYSL2, EIF4E2, F11, FARSA, FDPS, FEZF2, FKBP1B, FOXO6, GABARAP, GALT, GCG, GFOD2, GJA3, GLRX2, GLUL, GLYR1, GOLM2, GPD1L, GPD2, GPR52, GSR, GSTA3, GSX1, H2AC11, HEPH, HMGCR, HMOX1, HRH1, HSD11B2, IDI2, IL21R, KLHL27, KLK1, KLK4, LDLR, MAPK4, MCCC1, MLH1, MMP9, MRPL46, MRPS23, MTHFS, MTRR, MYB, MYH2, NEURL1, NSF, NTMT2, NUDT11, NUP214, OBSCN, ODC1, OPN4, OR4D10, OR4Q3, PAFAH1B1, PARP1, PCCA, PI15, PIGL, PKD1L1, PLA2G4A, PLIN2, PNPLA7, PPCS, PRDX1, PRSS22, PSMC6, PSMD2, RAP2B, RARRES1, RBP5, REL, RNF122, RNPEPL1, RPE, RPL8, RXYLT1, SAG, SCARB1, SCD5, SDHC, SLC11A1, SLC25A11, SLC30A8, SLC6A2, SLC7A9, SLC9A9, SLC9C2, SMAD2, SMPD2, SPINK1, SPNS3, SRSF6, SULT1E1, TAS2R42, TASP1, TBC1D25, TIGAR, TPSG1, TUBA1A, TXNRD2, TYW1, UBE2T, UGT1A3, UGT1A5, UTP14A, VWCE, ZNF132

Column: FSN3-13-e70239-s001.xlsx-2-Unnamed_46
Genes (146): ABHD13, AKR1C1, ALDH1A2, ALDH9A1, AMPH, APEX2, AQR, ARL17A, ARL6, ATAD3B, ATP5MC2, ATP6V1C2, ATP9A, C1RL, CACNA1G, CAMKK1, CC2D1B, CCNA2, CD79A, CDK1, CERS5, CETN2, CIAO3, CNNM4, COL1A1, CRYBB1, CSN1S1, CTRC, CTSW, CUX1, CXCL8, CYP2A13, CYP2C9, CYP2D6, CYP2F1, CYP2U1, CYP51A1, D2HGDH, DCTN2, DHRS1, DHRS4L2, DHX15, EAF2, EFCAB6, EIF2AK2, EIF2B5, EIF2S1, ERO1B, EXT1, EXT2, FBP2, FEN1, FFAR1, FKBP11, FMO5, FNDC1, FOXO1, GALM, GCDH, GCNT3, GEN1, GIGYF2, GNRH1, GPAT4, GPX7, GSK3B, GSR, GUCY1A1, GUCY2F, GZMK, HBS1L, HIBADH, HMGCS1, HSD17B12, HSPA4L, HTR1B, ID2, IFI44, IGF1R, IRAK3, KMO, LACTB, LPCAT2, LRG1, MAVS, ME2, MIS18A, MORN3, MPO, MTR, MUC6, MYL12A, NOS3, NPC1L1, NPW, OPRD1, OXNAD1, PEX6, PGAM2, PGC, PKD2L2, PLA2G4A, PLPP3, PMS1, PNKP, POLK, POLR3A, POTEE, PPIG, PPP1R3A, PRKCB, PTRH1, QTGAL, RAB25, RALA, RALYL, RASIP1, RBBP7, RETSAT, RNF113A, RNF113B, RPE65, SEPTIN7, SERPINB4, SLC24A2, SLC26A4, SLC2A6, SLC9A1, SLC9A3, SP1, SRMS, SUMO4, TAT, TUBA1B, TUBB3, TUT4, TXNDC2, TXNDC8, TYR, UBA7, UGT1A8, UGT2B15, UGT2B4, UGT3A1, UTP14C, YKT6

Column: FSN3-13-e70239-s001.xlsx-2-Unnamed_47
Genes (143): ABCA10, ABCB4, ABCD1, ABCG1, ABHD5, ACVR1, ADCK1, AHSG, AIFM1, AKR1C1, ALDH8A1, ALOXE3, AMN, ANO1, APCS, ARL16, ARL2, BGN, BRD1, CA9, CCR1, CD44, CDH23, CDK16, CELA3B, CFB, CKS2, CLEC10A, CMA1, COLQ, CRISP1, CSNK1G3, CTSK, CTU2, CYBRD1, CYP11B2, CYP1A2, CYP26A1, CYP26C1, CYP3A4, CYP4A11, DGKE, DHRS4L2, DIP2B, DNAJB1, DPYD, EIF2AK2, EIF4A2, ENTPD6, ERAP2, ETFDH, FADS3, FARSA, FKBP14, FKBP4, FLAD1, FMO5, FRMD4A, FZD9, GBE1, GEN1, GLDC, GM2A, GPR18, GPX4, GPX7, GSR, GSTA2, H2AC25, HAGHL, HAS2, HBQ1, HMGCS2, IL15, ISCU, KCNE1, KCNH1, KLHL27, KLK5, KLK7, LAS1L, LCT, LDHAL6B, LGALS1, MED21, MPO, MYB, MYL10, MYO9A, NAA20, NCEH1, NMBR, NOS3, NR0B1, NXPH1, OPRM1, PCK1, PDILT, PFKFB4, PHF11, PMM1, POLA1, PPP1R26, PRKAA1, PSMD9, PTPRN, RAD54L, RARS1, RBL1, RPL10L, RPS12, RRN3, SEC61A2, SEPTIN11, SLC11A1, SLC17A9, SLC47A1, SLC7A5, SLC9A9, SLC9C2, SORD, SPNS1, SREBF2, STX1A, SYT11, SYVN1, THBS4, TUBB6, TXNDC8, TXNRD2, TYR, TYW1, UBE2G2, UGT1A3, UGT1A7, UGT1A8, UGT2B15, UGT2B17, VAMP1, WDFY4, XYLB, ZRANB3, ZYX

Column: FSN3-13-e70239-s001.xlsx-2-Unnamed_48
Genes (145): AADAC, ABCA4, ABCA5, ABCB10, ABCB4, ACOD1, ACOT8, ADHFE1, ADPRS, AFG3L2, AKR1B1, AKR1D1, ALOX12B, APOB, ARF4, ARK2C, ARL5C, ARMS2, ATP5F1B, CALN1, CAST, CAV1, CCNF, CCNH, CD1A, CDK17, CELA2B, CHEK1, CHPT1, CLPP, CMA1, CTSO, CTSW, CYB5A, CYP17A1, CYP26C1, CYP27C1, CYP2U1, DAO, DCK, DDX50, DDX60, DHRSX, DLG3, DUSP15, EPHB2, F12, F3, FBXL13, FDPS, FEN1, FLYWCH1, FOXQ1, FTH1, G6PD, GALT, GCG, GJB2, GLO1, GLRA2, GLYR1, GMPS, GNAT2, GNE, GPX6, GSPT2, GSTA3, HADHB, HGF, HNRNPA2B1, HSD17B14, HSPA1A, HSPA4L, IFFO2, IGF1R, IL15, ISX, ITIH4, KCND2, KLK5, KLRB1, LIG1, MAP2K5, MDH1, MED8, MET, MMEL1, MMP25, MOGAT3, MPO, MT-ND2, MYH11, NCEH1, NOS2, NOS3, NPBWR1, NTMT2, OCM, PALS1, PDHX, PI16, PKP1, PLPBP, PNPLA7, PPID, PRDM10, PTPN3, RAB6B, RBBP5, RBM34, RGS14, RHOC, RNASEH1, RNF24, RPIA, RPL10L, RPL11, SAXO2, SCD, SLC2A13, SLC7A11, SLC9A1, SRR, SUV39H2, TARS2, TAT, TCF3, TDP1, TECRL, TEPSIN, TFRC, TPSD1, TRPM8, TRPV2, TSPYL6, TYR, UBL4A, UGT1A1, UGT1A10, UGT1A7, UGT1A8, VAT1, VAT1L, VDR, VNN1

Column: FSN3-13-e70239-s001.xlsx-2-Unnamed_49
Genes (144): AADAC, ACCSL, ACMSD, ACSL4, AGXT, ALG11, ALKBH7, ALOXE3, ANO3, APEH, ATP4A, BAZ1A, BTN2A1, CD19, CDC14B, CDH23, CDK19, CELA3B, CES4A, CES5A, CHDH, CHN1, CIB2, CLCN6, CLEC1B, CNTN3, COLEC12, CXCL8, CYB5B, CYP26A1, CYP2C18, CYP2C9, CYP2U1, CYP2W1, CYP4F2, CYP4Z1, DHX8, DIS3L2, DNTTIP2, DTL, EEF1G, EIF5AL1, EN1, ENPEP, EPHB4, ERCC3, ERCC4, ERVW-1, FABP1, FAN1, FFAR4, FGFR4, FOS, G6PD, GBE1, GCG, GCSH, GOT1L1, GPC4, GPX6, GRAP2, GRN, GSTA2, HHIPL2, HIF3A, HP, HPN, HSD17B14, HSD17B7, IARS1, IDH3G, IGF1R, IL15, ISCA2, ITPR3, IVD, KLHL27, LAS1L, LCAT, LDHAL6B, LVRN, MCEE, MEIS1, MGLL, MTR, MTRR, MVD, MYBL1, MYD88, NDUFS8, NDUFV2, NIT1, NPY2R, NQO1, NUP88, NUS1, OR2B2, PAICS, PAPSS1, PAX1, PCYT1A, PDCL2, PDF, PDK2, PECR, PEX5L, PLD2, PLK4, PMM1, POLH, RAD51B, REN, RFNG, RPL10L, RPS25, RRAS2, SDHAF3, SLC13A1, SLC25A31, SLC30A10, SLC9A9, SLIRP, SNRPE, SPICE1, SPTLC3, SRSF1, SUMO2, TARS2, TBXAS1, TFF2, TLR2, TOP2B, TOR3A, TPSD1, TUBA1A, TVP23C-CDRT4, TXNDC11, UBAC1, UGT1A3, UGT1A4, UGT1A6, VWA5B2, XYLB, ZNF782

Column: FSN3-13-e70239-s001.xlsx-2-Unnamed_50
Genes (139): ABCA2, ABCB10, ABCD1, ABHD4, ACOT12, ACSL4, ACSM1, ACSM3, ACSS3, ACTA1, ACTR2, AFG1L, AFG3L2, AGPAT4, AKR1C3, ALDH1L2, ALDH3A2, ALDH9A1, ALOX12B, ALPG, APOB, ARL16, ARL6, ASMT, BCHE, CANX, CARS1, CDK17, CDK19, CEBPG, CHIT1, CHMP5, CLEC18B, CLEC4G, CRYZL1, CTSW, CYB5A, CYP4A11, CYP4V2, CYP4Z1, CYP51A1, CYP7A1, DALRD3, DDO, DECR2, DHRS4L2, DNAJB9, DNM1, DNTTIP2, DPP7, DUSP12, EFCAB13, EGFR, ELAC1, EPRS1, ERAP2, FAS, FCGR2B, FDPS, FTHL17, GAST, GATA3, GLRX2, GLTP, GPC1, GPR4, GRID1, GRM7, GSR, GYS2, HADHA, HAUS3, HBB, HMGCR, HNF1A, HSD11B2, HSP90AA1, HSPA6, IFNG, IMPDH2, ITGAM, JAK3, KCNA3, KLK1, MAP4K2, MARCHF11, MBLAC2, MCM9, MFGE8, MINPP1, MLKL, MTARC2, MUC5B, MYD88, NME1-NME2, NOS2, NSUN2, OPRM1, OR2B2, OR52D1, PCBD1, PCDH7, PCYT1B, PHF20, PI16, PIN1, PMM2, POTEJ, PP2D1, PPP3R2, PRKCB, PROC, PRSS27, PTCH2, RELA, RHEBL1, RIPK3, RPE65, RPS23, SC5D, SDR42E1, SIGMAR1, SIPA1L1, SLC22A9, SLC2A7, SLC9C2, SPTLC1, THNSL2, TMPRSS11D, TNFRSF10A, TPSG1, TUBB, TUT4, TXK, TYR, UCKL1, UGDH, UGT1A6, ZNF467

Column: FSN3-13-e70239-s001.xlsx-2-Unnamed_51
Genes (143): AASS, ABCA1, ABCA4, ABCB10, ABCB5, ABHD4, ACLY, ACSM1, ACTC1, AIFM3, AJUBA, ALDH5A1, ALDH8A1, ALG1, ANXA2, APEX2, ARPC3, ARRDC1, ATP6V1C2, BACE1, BCKDHA, BOLL, CCN2, CD69, CDC5L, CDK1, CDK18, CDO1, CELA2A, CREB3, CRISP3, CTRC, CYP1A1, CYP24A1, CYP2C8, CYP2D6, CYP2F1, CYP4A22, CYP8B1, DHODH, DHRS1, DHRSX, DHX29, DMC1, DNAJC12, DNM1, EPRS1, ERAP1, ERP44, ERVW-1, FDPS, FUBP3, GATA1, GEN1, GNAL, GNE, GOT1L1, GPR135, GPT, GPX5, H2BC21, HBS1L, HPN, HSF1, HSFX1, HSP90AA1, HSP90B1, HSPA1L, HSPE1, HTR5A, IDNK, IMMP1L, ITGA2, KDM2B, KDM6B, KLB, LIPJ, MANBA, MARK4, MAVS, MBTPS2, MERTK, MPO, MYBL1, NEK7, NFKBIA, NOS2, NPEPPS, NPFFR1, NPHP3, NPL, NSUN2, NUS1, OPRD1, PAPPA, PCCA, PCCB, PCSK2, PEDS1-UBE2V1, PI16, POLR3H, PPA1, PPARGC1A, PRG2, PRKACG, PRSS22, QRFPR, RDH14, RECQL5, RHEB, SCO1, SEC61A2, SELENOS, SERPINC1, SGMS1, SHE, SLC13A3, SLC2A7, SLC5A5, SLC9A1, SLC9A2, SNX15, SP1, SPX, SULT1C4, TBXA2R, TBXAS1, TFB1M, TMPRSS11D, TMPRSS11F, TPO, TPSG1, TTPA, TUBA1B, TUBA3E, TVP23C, TXNDC11, UAP1L1, UBL4A, UCKL1, UNG, VEGFD, YME1L1

Column: FSN3-13-e70239-s001.xlsx-2-Unnamed_52
Genes (137): ABCC6, ABCD2, ACAA1, ACOT6, ACOT7, ACSL3, ADCY10, AGMAT, AKR1C2, ALDH1A1, ALDH3B2, ALOX12B, ALPP, ARF3, ARL16, AVP, BAHD1, C1QL1, C1RL, CA9, CD1D, CD34, CEBPD, CELA3B, CES2, CLCNKB, CLPX, COQ3, COX6B1, CYP17A1, CYP2F1, CYP46A1, CYP4B1, CYP4V2, CYP4Z1, DAO, DGKA, DHRS4L2, DHX37, E2F5, EGFR, EN1, ERCC6L2, FOLH1, FZD2, GLDC, GOSR2, GPR63, GSTT2B, HBQ1, HSD11B2, HSD17B14, HSPA14, HSPA1A, HSPA1L, IARS1, JMJD1C, KCNH1, KIF20A, KLHDC10, KLK4, KLK5, LIPG, MACROH2A2, MAGI2, MAP2K2, MAT2A, MBLAC2, MCM5, MEP1B, METAP1, MMP2, MNT, MRPS9, NEK6, NTHL1, NTMT2, OAS1, PDIA4, PFAS, PGC, PGR, PHLPP1, PIGM, PLK4, PLPP1, PNPLA6, PNPLA7, POLH, POLR1C, POTEF, PPARGC1A, PRDM10, PRDX4, PRKCQ, PROKR2, PRSS53, PSAPL1, PTGS2, RDH11, RECQL5, RHOA, RPIA, RPS6KB1, RRS1, SCARB2, SEC22A, SERPINB12, SLC15A2, SLC2A13, SLC30A2, SLC30A9, SRCAP, SRD5A1, SREBF2, SSR1, STOM, SULT1C2, TEAD4, TECRL, TFPI, TOR4A, TP53I3, TUBA3E, TXNRD1, TXNRD2, TYMS, TYR, UCP2, UGT1A1, UGT2B15, UGT2B17, UQCRC1, VAT1, YME1L1, ZDHHC24, ZNF276

Column: FSN3-13-e70239-s001.xlsx-2-Unnamed_53
Genes (138): ABCA9, ABCC5, ABHD13, ACO1, ACOT2, ACTR1A, ADHFE1, AHCY, AKR1B1, AKR1C1, ALDH1L2, ALKBH7, ALOX12B, AMY1C, BAZ2B, BCAT2, BECN1, CA9, CAV1, CDK17, CDKN1B, CETN2, CFTR, CHMP1A, CLEC4G, CLPP, CLPX, CMA1, CXCL8, CYP1A1, CYP1A2, CYP2C9, CYP4F3, DDX5, DHFR, DHX32, DIP2C, DOCK10, DOT1L, DPM1, ENPEP, ENTPD2, EXOSC9, FFAR4, FGGY, FMO2, FOXN4, GPR139, GPX6, GSR, GSTA2, GZMH, HAAO, HABP2, HBD, HBQ1, HLF, HMGCLL1, HPRT1, HSD17B8, HSPA14, ITGA2, KAT7, KCNK17, KLK7, KMO, LARGE1, LIG1, LIMS2, LTA4H, MACROH2A2, MAPK3, MATK, MCMDC2, ME1, MNT, MRPS9, MYBL2, NMT2, NOMO3, NOS2, NOS3, NPL, NUDT15, OC90, ODC1, PARS2, PCBP1, PCCA, PDF, POLQ, POLR1A, PPM1L, PRDX1, PRDX4, PSMD2, PTGES, RAD54L, RARS1, RBKS, RHEBL1, RHOC, ROCK1, RRAD, SAT1, SESN2, SETD2, SGPP1, SLC26A11, SLC9B1, SLCO2A1, SOAT2, SP3, SRD5A1, STK24, TAS2R39, THBS3, TLL2, TM7SF2, TMEM87A, TPSD1, TRDMT1, TRMT11, TUBB, TXNDC8, UCP3, UGT1A6, UGT1A7, UGT2B11, UGT2B17, USP12, VAMP7, VPS16, XPO1, ZC3H11D, ZFAND2A, ZFAND4, ZSCAN22

Column: FSN3-13-e70239-s001.xlsx-2-Unnamed_54
Genes (136): ABCD4, ABCG8, ACBD4, ACHE, ACTA1, ACTL10, ADD3, ADHFE1, ADORA2B, AGBL1, AKR1D1, ALDH2, ALG1, ALPG, AQP1, ARL16, ATP5MC2, BAAT, C10orf90, CCNF, CELA2B, CFTR, CHUK, CNOT4, CP, CSNK1A1L, CTSW, CXCL2, CYP2C9, CYP2U1, CYP2W1, CYP4Z1, DGAT2L6, DPP10, DPP4, EHHADH, EIF4A2, EMC3, EPHB4, ERG28, FABP1, FDPS, FLAD1, GDAP1, GGT5, GNAI1, GNG2, GSR, HELQ, HINT1, HMGB2, HMGCLL1, HNRNPA2B1, HPN, HSCB, HSP90B1, KCNU1, KLK13, KYAT3, LIPE, LIPG, LMO2, LRRK2, LVRN, LY96, MAP3K19, MCL1, MMP1, MMP10, MYBL1, NALCN, NANOG, NLE1, NT5C, OOEP, OXNAD1, OXTR, PARS2, PCCA, PDK3, PDP2, PFKFB2, PLGLB1, PMM1, PPA2, PRKACA, PTGIS, QTGAL, RAC2, RARB, RDH14, RNF103, RNPEP, RPS3A, RRAS2, RRM2, RUVBL2, SAMD12, SCAMP5, SCD5, SEC22C, SETD2, SLC10A1, SLC16A7, SLC25A11, SMAD2, SPG7, SPPL3, SSTR5, SULT1C2, SULT1C3, TACO1, TAS2R1, TEAD3, TLR10, TMPRSS11D, TOP2A, TOP2B, TOR1B, TP53I3, TPST2, TRUB1, TUBAL3, TXK, TXNRD1, UCKL1, UGT1A6, UGT1A8, UGT2B11, UGT2B28, UGT2B4, UQCRC1, VAT1L, XDH, ZDHHC15, ZFAND4

Column: FSN3-13-e70239-s001.xlsx-2-Unnamed_55
Genes (133): ABCA10, ABCB11, ABCG1, ACADL, ACADSB, ACOD1, ACOX2, ACR, ADCY8, ADPRS, ADRB3, AKR1B10, AKR7A3, ALDH1A1, AMPD3, BCKDHA, CABP2, CASP3, CCNA2, CCNI, CDK20, CES2, CIAO2A, CLDN11, CLEC1B, CYB5B, CYP1A2, CYP21A2, CYP24A1, CYP2A13, CYP2A6, CYP2J2, DHRS7, DIP2C, DNAJB6, DNAJC5, EDNRA, EIF4EBP1, EIF5AL1, ELAC2, ELOVL2, ENPP4, ERAP2, FEZF2, FKBP1B, FOXD4L1, GCG, GCSH, GDPD4, GFPT2, GPC1, GPX6, GRIA4, GSK3A, GSTA3, H2AC21, HBB, HDAC1, HERC1, HIRIP3, HOPX, HPRT1, HSD17B14, HSF4, HSP90B1, HSPA6, ICMT, KAT6B, KIF15, LIPE, LYZ, MAP1B, MED10, MGAM, MTHFD2, MTIF2, MYBL1, NIFK, NKX3-1, NMU, NOS3, NOTO, NTN3, OCM2, OPRK1, OPRM1, OSBP, PANK4, PCCA, PCDHGA2, PDK3, PEF1, PIK3C3, PLK3, PMM1, PMPCB, POLI, PRKG1, PRRX2, PSMB7, PTGS2, RAC2, RARS1, RDH11, RELA, RHEBL1, RIPK4, RSAD1, SIK1, SLC25A5, SLC2A10, SLC36A1, SLC7A1, SPEN, SRSF1, TCEA3, TMEM52, TMPRSS11E, TPSD1, TRADD, TRNAU1AP, TRPA1, TUBA3C, TUBA3E, TUT1, TYR, UGT1A7, UGT2B17, UGT2B4, USH2A, WRAP73, ZFAND5, ZIC1

Column: FSN3-13-e70239-s001.xlsx-2-Unnamed_56
Genes (133): ABCD2, ACLY, ADD1, ADD2, ADPRM, AFF1, AGGF1, AKR1B1, ALDH16A1, ALDH2, ALDH3A2, ALDH3B2, ALDH8A1, ALOX12, AR, ARHGEF16, ARL9, ATP6V1D, BAZ2A, BFSP2, CA4, CASP3, CBR3, CCL2, CCR4, CDH15, CDK6, CDKN2B, CELA3B, CTSH, CXCL8, CXCR5, CYB5B, CYP2A13, CYP2R1, CYP39A1, DBR1, DECR2, DESI1, DHCR7, DHDDS, DHX38, DNAJC27, DPYS, ENPEP, ESX1, FARSA, FGF19, FKBP14, FOXP2, GDI1, GJA4, GLRX5, GMPS, GPI, GPX4, GPX5, GSPT1, GSPT2, GZMH, H2BC1, HEPH, HEPHL1, HMGCR, HP, HSD17B7, HSD3B7, KIF5A, KLK4, KRAS, LIMD1, LPA, LSM2, MAP3K19, MED10, MED21, MED24, MMP9, MOGS, MTG1, MYF5, NANOG, NOS2, NQO1, NR2F6, NTMT2, NUDT13, NUP98, OAS2, P2RY13, PCCB, PDCL2, PDIA5, PEX2, PFAS, PLPP2, PML, PMM2, PNPLA3, POLQ, POU3F4, PROC, PSMD2, PTGS2, PTP4A1, PVALB, QRFPR, RCCD1, RFK, RGS4, RHEB, RIPK1, RPE, RPL11, RRM2, SIRT1, SLC26A6, SLC2A13, SLC2A7, SRR, TACR1, TDRD12, TMPRSS11D, TMT1B, TRUB1, TSLIG1, TTF1, TYMS, UGT1A10, VDR, VPS4B, XYLB, ZFAND3

Column: FSN3-13-e70239-s001.xlsx-2-Unnamed_57
Genes (130): AADAC, ABHD10, ACACB, ACSM2B, ACSS1, ADAM10, AGXT2, AKR1C1, ALDH8A1, APOB, AQP1, ASMT, B3GALT4, BACE1, BAG3, BET1, C1QL3, CALML4, CALML6, CCR4, CDK2, CDK6, CELA2A, CER1, CLEC19A, COMTD1, CORO7-PAM16, COX10, CPN2, CUL5, CYB5A, CYP3A4, CYP46A1, CYP4A22, DHFR, DIP2B, DUSP6, EIF4A1, EIF4E1B, FAHD2A, FASN, FCGRT, FLG, FMO4, GCG, GLUL, GNL3, GOT1L1, GPR85, GRIK2, GRPR, H1-0, H2BC21, HACL2, HBQ1, HMSD, HSD11B2, HSD17B8, HSPA1L, HTR1F, IFNG, KCNK1, KIF14, KPNA3, L2HGDH, LIG3, LMNA, LPCAT1, MANEA, MCL1, METAP1, METAP2, MFGE8, MICALL2, MPO, MT-ND2, MT1E, MTHFS, NAIP, NARS2, NMBR, NTMT2, NTRK2, NUBP1, NYNRIN, OC90, ODC1, OR6A2, PDF, PDGFRA, PDSS1, PLK3, PMM2, PMPCB, POLQ, PPA2, PRDM16, PSMB1, PTGS2, PTP4A3, RASIP1, RHOA, RNF130, RPLP2, SEC61A1, SLC14A1, SLC22A8, SLC25A11, SLC26A3, SLC26A4, SLC7A1, SLC9A1, SLCO1A2, TCAP, TMPRSS11D, TMPRSS15, TOP2B, TOR4A, TPSD1, TSLIG1, TUBAL3, TXNRD1, UGT1A3, UGT1A8, UGT2B15, UGT2B4, VAMP4, VEGFD, VIPR1, XYLB

Column: FSN3-13-e70239-s001.xlsx-2-Unnamed_58
Genes (122): AADACL4, ABCC4, ACAT2, ACOD1, ACTR1B, AIFM1, AKR1B1, AKR1D1, ALDH16A1, ALDOC, AOX1, APOA1, ATP5MF-PTCD1, ATP6V0A2, BCHE, CALM2, CARS1, CDK2, CDS2, CERS4, CHAC1, CNNM2, COL4A3, COMT, COMTD1, CRISP3, CXCR4, CYP11A1, CYP17A1, CYP2C8, CYP4B1, DECR2, DHRS4L2, DNAJC17, ECE2, ELAC1, ERF, FBH1, FBP2, FEN1, GCG, GLS, GNAT3, GPD2, GPR139, GSK3B, GSR, GSTA2, H2AC7, ID2, IDH3A, IMMP1L, KLK5, LIPJ, LONP2, MBTPS2, MC1R, MEF2D, MINPP1, MORN5, MT-CO2, MTHFSD, MXD1, NAGLU, NMNAT1, NMUR2, NOS2, OLFM4, OLIG3, OMA1, OR10AD1, OXT, PAPLN, PGLS, PHKA2, PIGA, PIM2, POGLUT2, PON2, PPIB, PPIC, PRDX3, PRSS22, PRSS58, PTCH2, QRSL1, RBP2, RHOF, RPE65, RRAD, RSPO1, SEC61A1, SF1, SLC1A2, SLC26A3, SLC5A6, SLC6A17, SLC6A20, SLC9A3, SMAP2, SNTN, SPEN, SPICE1, SPTLC3, SRR, SRSF10, TANC1, TGM1, TMPRSS11F, TMPRSS5, TMX3, TPSG1, TTC22, TUBAL3, TXNRD1, UBE2T, UGT2B10, VAMP2, VAMP5, WARS1, YME1L1, ZNF607

Column: FSN3-13-e70239-s001.xlsx-2-Unnamed_59
Genes (127): ABCG5, ACSL4, ACSS2, ACTB, ALLC, ALPG, ANLN, ARHGAP35, ATP4A, BACE2, CALML3, CAMKV, CFTR, CLOCK, CRISP3, CTSE, CXCL13, CYBB, CYP1A1, CYP26A1, CYP2C18, CYP2C9, CYP2F1, CYP3A4, CYP4B1, DDA1, DECR2, DHH, DHRS4, DLST, DPM1, DPYSL2, DTYMK, EBPL, ECHDC1, EDNRA, EFTUD2, EIF5A, ERCC6L2, FRMD4B, FZD7, GATD3, GBE1, GHSR, GLUD1, GOLGA4, GRIN3A, GSTA1, GTF2B, H3-3B, HABP2, HMGCR, HNF4A, HSD3B1, HSP90B1, HSPA12A, HTRA2, IARS1, IDUA, INSL4, IRAK2, KIRREL1, KLK15, LACTBL1, LDLRAP1, LIPK, LRAT, LRRK2, LTA4H, MOGS, MRPL12, MT-CO3, MTG1, NAA25, NDOR1, NEK7, NFE2L2, NFYA, NPEPPS, NPL, NR1H4, OC90, OR10D3, OXNAD1, PANK3, PCBP3, PDK4, PECR, PMM1, POTEE, PPIF, PPIG, PPP2CA, PRPF3, PRSS21, PTGFR, RAMP1, RBM5, RHOJ, RNFT2, RPE65, RPGR, SARS2, SCN4B, SDHC, SLC25A29, SLC26A1, SLCO4A1, SMYD4, SPATA21, TALDO1, TBXAS1, TMPRSS11D, TMPRSS11F, TP53I3, TRUB1, TSHZ1, TUBA1A, TUBE1, TXNDC11, UGT1A10, UGT1A8, UGT2B11, UGT2B17, USP1, WDFY3, ZC3H14

Column: FSN3-13-e70239-s001.xlsx-2-Unnamed_60
Genes (125): ABCA3, ABCB4, ABCG1, ABHD5, ACAD9, ACP2, ACTA1, AKR1B1, AKR7A3, ALOX12, ALOXE3, AMPD2, APBA1, APPL1, ASMT, ATP2A2, BAX, BNC1, CA9, CAT, CD248, CD40LG, CDC45, CEP170, CFI, CHAT, CLCN2, CLEC4G, COL4A2, COMT, COQ3, CRISP3, CTSD, CYB5A, CYP1A1, CYP2D6, CYP2S1, CYP4F22, CYP4F3, DHFR, DIMT1, DIP2B, DLD, DPM1, DPYSL2, DRD3, EHHADH, ENO1, EPHB3, ERAP2, ETF1, FFAR1, FGF9, FOXD4L1, GLO1, GLYR1, GPR139, GPX4, GPX6, GRPR, HBM, HIF1AN, HORMAD2, HPN, KLHL27, KLK13, LACTBL1, LDLRAP1, LIMS1, MACROH2A2, MCAT, METAP1, MMP25, MRPL46, MRPS18C, MTF2, MTR, NCEH1, NKRF, NME6, NR1I2, NUDT15, PANX3, PCBP2, PDHX, PDIA5, PDXP, PLA2G1B, PLPP4, PMM1, POU1F1, PPFIBP1, PPIG, PTH1R, RAC2, RGR, RHOU, SEC61A1, SHB, SLC13A4, SLC25A11, SLC30A3, SLC36A2, SLC47A1, SSTR5, STOML2, SULT1E1, TARS3, TFRC, THRA, TOP2B, TRAF3IP3, TSSK3, TYR, UBE2J2, UGT1A4, UGT2B10, UGT2B17, UGT2B4, UQCRC1, VAV1, VBP1, VPS53, XYLB, YY1

Column: FSN3-13-e70239-s001.xlsx-2-Unnamed_61
Genes (122): AADACL4, ABCD4, ACR, ACTR10, ADCY1, ADRA1D, AIFM1, AIFM3, AKR1B1, ALDH1A1, ALDH5A1, ALDOC, ARHGAP44, ASPG, ASTN2, ATP5PF, BCAS2, CA5B, CALM1, CAT, CCT3, CDC50A, CDR2, CEP85, CIB4, CLPP, CNGA2, COL1A1, CXCL8, CYB5A, CYB5R1, CYP17A1, CYP4A22, CYP4Z1, DBF4B, DDX4, DGKA, DHDDS, DNAJC27, DPP7, ELAC2, ENPEP, ERVW-1, ETFDH, F10, F12, FABP1, FADS3, FGB, FMO2, FNBP4, FOXM1, G6PD, GAL, GALM, GPAM, GSR, HSD17B14, HSPA14, IMPA1, INSIG1, KIF2C, KLK5, KMO, LIPE, LOX, MARCHF9, MET, MMEL1, MOGS, MSMO1, MTR, NF1, NME3, NPAS2, NTHL1, OPRM1, OR2L5, OR5AC2, PANK4, PCSK2, PCTP, PGR, PIN1, PLA2G10, PLA2G4A, POLI, POU3F2, PPA2, PRDM16, PRDX5, PSKH1, PSMB7, RAC3, RARB, REL, SDHC, SEPTIN3, SHBG, SIGMAR1, SLC2A13, SLC6A18, SLC7A9, STT3A, SULT1C2, SULT1C4, SULT1E1, TARS3, TGFBI, TMPRSS11D, TPSD1, TTC28, TUBA1B, TUBE1, UCP1, UGT1A1, UGT1A4, UGT1A6, UGT2B11, UGT3A2, VAMP7, ZNF519

Column: FSN3-13-e70239-s001.xlsx-2-Unnamed_62
Genes (119): ABCA12, ABCA7, ACLY, ACOT4, ACOX2, ACP7, ACTA1, ACTL7B, ADCY10, AGBL1, AIFM1, AIFM3, ALDH5A1, AOPEP, AP5M1, APOH, ATG2A, C1RL, CAB39, CCL2, CELA3B, CFB, CHD7, CPT1A, CTSA, CYB5A, CYP1A2, CYP26B1, CYP2D6, CYP2J2, CYP4Z1, DIP2B, DNMT1, DUSP7, EDNRA, EGFR, ERLIN2, FA2H, FADS3, FARSA, FDPS, FFAR1, FGF17, FLAD1, FMO3, FOXK1, FPR3, FTSJ1, GCSH, GJA1, GLUD2, GSK3B, GSPT1, GSPT2, GSTA1, GSTT2B, GUK1, H2BW1, HBM, HPRT1, KCNC4, KCNF1, KCNK15, KIF16B, KLHL27, KLK5, KRABD2, LIPG, LOXL2, MAG, MAP4K3, MED24, MTNR1B, MTR, MYB, NKX3-2, NNT, NOS2, NPC1L1, NPFFR1, NQO1, OGDHL, PADI1, PALS1, PAPSS1, PECR, PGRMC2, PGS1, PIK3CA, PITRM1, PLPBP, PMPCB, POLR2C, PRKG1, PRSS12, PSMD2, PYGM, QTGAL, RAB33B, RPLP2, RPTOR, RSPH14, SCARB1, SLC2A7, SLC9A2, SLCO5A1, THNSL2, TMED3, TMPRSS11D, TMPRSS11F, TTC31, TUBA1B, TUBB3, UBE2J1, UBQLN2, UGT1A1, UGT2B7, ZMPSTE24, ZSWIM5

Column: FSN3-13-e70239-s001.xlsx-2-Unnamed_63
Genes (123): AADACL4, ABCA4, ABCB10, ABCC6, ACAA1, ACMSD, ACSS3, ADH1B, ADHFE1, ALB, ALDH9A1, ALS2CL, AWAT1, B4GALNT4, BUB1B, CAT, CCNI, CDK6, CELA3B, CERS4, CHEK1, CLCN4, COL1A1, CPOX, CXCL3, CYBB, CYP1A1, CYP1A2, CYP21A2, CYP2D6, CYP2U1, CYP4F22, DHRS4, DNAJC5B, DPM1, DPP10, DPP8, ERCC5, ERCC6, ETV6, FDX2, FFAR4, FKBP1B, GNAT3, GPR132, GSR, GSTA1, GSTA3, GZMH, H2BC13, HBD, HHAT, HMBS, HPS3, HS3ST1, IGF1R, IREB2, ITIH3, KLK4, LDLR, LOX, LVRN, MAPK3, MBTPS2, MSN, MYL2, NAMPT, NME6, NMNAT3, NOP58, NOS2, NPBWR2, NR0B2, NTHL1, NUDT7, OPN1MW2, OPRK1, OTOGL, PDGFRB, PDSS2, PFAS, PGM2L1, PIPOX, PMM2, POLQ, POU4F2, RAB14, RAB33A, RAC2, RHBDF2, RHO, RHOJ, RNF113A, RNPEP, RPL10A, RPL11, RPS3A, SCD5, SENP8, SGPP1, SLC25A20, SLC25A31, SLC30A1, SLMAP, SMPD3, SPTBN1, SRSF1, TGDS, THUMPD1, TMPRSS11D, TMPRSS15, TPH1, TUBA3E, TUBB, TXNRD1, TYR, UBQLN3, UGT1A4, UGT2B10, VTN, WDR88, XDH, ZNF703

Column: FSN3-13-e70239-s001.xlsx-2-Unnamed_64
Genes (122): ABCA2, ABCA3, ACOT13, ACTBL2, ACTR1A, ADH1B, AGPAT2, AKR1B1, ALDH1L2, ALDH8A1, ASMTL, AXIN2, BACE1, BCAT2, CA5A, CAB39, CAPN8, CASD1, CHFR, CLCN1, CLEC2D, CXCL6, CYB5B, CYP2A13, CYP2A6, CYP2R1, CYP2W1, CYP4F22, CYP4V2, CYP7A1, DCLK2, DHPS, DIRAS3, DOCK6, DPM1, DUSP26, EIF5A2, EMC3, ENO1, FADS1, FOXM1, FRMD4B, GPR107, GPR3, GPX6, HMGCR, HPGDS, HSD17B8, HSF1, IGF2, IRX5, JUN, KEAP1, KHSRP, KLK5, KMO, LANCL3, LCAT, LIG1, MAP4, MET, MMP1, MMP2, MRPL39, MTIF3, MYL4, NAA10, NEDD4L, NMS, OSBPL1A, PBRM1, PCBP1, PECR, PHGDH, PHKA2, PIGH, PLA2G4B, PMPCA, POLH, PPM1B, PRDX6, PSAP, PSMB1, PTPN6, RBL1, RERGL, RHOF, RUSC1, S1PR5, SC5D, SCN4A, SEC61A1, SLC11A1, SLC14A2, SLC17A5, SLC22A10, SLC25A5, SLC39A5, SLC6A18, SLC6A20, SLC6A3, SLC6A5, SLC9A9, SMS, SP3, STAB1, STARD3, STX10, SULT1C4, TCFL5, TECPR2, TMPRSS11D, TMPRSS5, TOP2B, TUBA1C, UBE2S, UGT1A7, UGT1A8, UPP1, VWA7, YY2, ZFAND2B

Column: FSN3-13-e70239-s001.xlsx-2-Unnamed_65
Genes (122): ABCA7, ABCC5, AKR1B1, ALDH1L2, ALDH3B2, ALG5, ALOXE3, AP3M1, APEX2, APOB, ARID3A, ASMT, ATP5MF-PTCD1, B2M, BCAT2, BCL9, CANX, CARM1, CASP3, CBR3, CCNB1, CEBPG, CERKL, CHDH, COQ10B, COX4I2, CYP1A2, CYP3A5, CYP4F2, CYP8B1, DALRD3, DAZAP1, DHCR7, DHDH, DRC8, EBPL, ECHS1, EPM2A, ERCC5, FKBP14, GET4, GFPT2, GGCT, GOT1L1, GPX6, GPX8, GRM2, GRPR, H2BC1, HBB, HMGCR, HSP90B1, HSPA9, IDI2, IFNB1, INF2, ITGAM, KCNAB3, KIAA1549L, KLK15, KLK7, LGSN, LMO7, LRRK2, LRTOMT, MBOAT4, MBTPS2, MCCC1, MECOM, MED11, NDUFV1, NKRF, NKX3-1, NME3, NMS, NPEPPS, NPL, NRIP3, NSUN5, NUDT21, ODC1, OLR1, PARS2, PDSS1, PIN1, PKDCC, POU4F2, POU4F3, PTGS2, RAB2B, RHOU, RIDA, RNF150, RPL10A, SCARB2, SERPINB13, SLC2A13, SLC30A4, SLC61A1, SLC6A7, SLC7A10, SLC9D1, SMAD4, STXBP3, SULT1B1, TBPL2, TDO2, TMPRSS15, TP53I3, TRIM6-TRIM34, TSSK3, TSSK4, TUBA1C, TYMS, TYR, UBE2E1, UCK2, UGT1A4, UGT2B15, UGT2B4, XCR1, XDH

Column: FSN3-13-e70239-s001.xlsx-2-Unnamed_66
Genes (119): ABCA10, ABCA4, ABCA9, ABR, ACMSD, ACOT6, ACSM4, ACSS3, ADH1B, ALB, ALDH3B2, ALOX15B, APP, AQP5, ARID3A, ASMTL, BACE2, BIRC5, CAT, CDK17, CELA3B, COX10, CREB1, CTSA, CUL7, CYP17A1, CYP1A2, CYP26C1, CYP2S1, CYP2W1, CYP3A4, CYP4B1, CYP4X1, DECR2, DHRS4, DIP2C, DIRAS1, DLD, ELAC1, ERCC5, ERN2, FGD1, FGF4, FOXJ1, GAA, GCG, GLIPR1L1, GPAM, GPR27, GRAMD1A, GRHPR, GRIN3B, GTF2H4, H1-1, H3-3B, HADHA, HP, HPN, IRF5, KLK12, KLK3, LIPN, LPA, LYN, MCCC1, MCTP1, MMP1, MPO, MUS81, NFYA, NKRF, NMT2, NNT, NR1H2, NR1I2, NSUN2, NTHL1, OR10D3, OR5B21, PDHX, PDK3, PEPD, PIK3CG, PITPNA, PMM1, POU4F3, PRKCB, PRKDC, PTP4A3, PYROXD2, QPCT, RAB14, RDH11, RIDA, RPL3L, RPS26, RSPH6A, SCGN, SEPTIN11, SHOX, SLC2A13, SLC75A1, SLC9B1, SQLE, SSTR4, STAT3, TNFSF13B, TOP1MT, TPK1, TRIT1, TSFM, TTC38, TUBA3D, UGCG, UGT2B11, UGT2B15, VAMP4, VCL, ZSWIM2

Column: FSN3-13-e70239-s001.xlsx-2-Unnamed_67
Genes (121): ABCA12, ABCC2, ACOT2, ACTBL2, ACTR1A, AIMP1, AKR1B1, ALB, ALDH2, ALDH3B2, ALPG, ANG, AOPEP, APOA1, AQP7, AWAT1, BTAF1, BUD23, CASP8, CAVIN2, CCND3, CCNY, CCR2, CCRL2, CDC5L, CDH2, CHCHD7, CHRM3, COG2, CSNK2A1, CTSD, CYB5R4, CYP2C9, DEFB105A, DIRAS3, EIF4H, ESD, ETV3, F10, F2RL1, FDPS, FLAD1, FPGS, FZD7, GNAI1, GRPR, GSR, GUCY2F, GYS1, GZMH, H1-0, HIP1, HOXC13, HSP90B1, HSPA4, IBSP, IMPDH2, INTS7, KCNJ10, KDM4E, KLKB1, LIG3, LIMK1, LY96, MCM4, MCMDC2, MFN2, MRPL39, NCAM2, NDUFS7, NUDT13, OPRK1, OR10D3, OR2W3, OR5B21, PCSK9, PDF, PDHX, PDP2, PECR, PIPOX, PLA2G1B, POLR3A, PPM1N, PPP5C, PRKCE, PRPF31, PSME3, PTGS2, PXDN, RHOF, RNPEPL1, RPTOR, RRM2, RSPO1, RTCA, SEPTIN12, SERPINA10, SLC2A6, SLC30A1, SLC30A6, SLC9A1, SLCO4C1, SQLE, SRD5A1, TAAR2, TEAD4, TECR, TIRAP, TPH2, TPSD1, TPSG1, TRMT61B, TTC39B, TUT4, TXN2, TXNDC16, UGT1A4, UGT1A8, VAT1L, YJU2

Column: FSN3-13-e70239-s001.xlsx-2-Unnamed_68
Genes (119): ABCA1, ABCC2, ABHD17C, ABHD4, ACAD9, ACER1, ACSS3, ACTB, ACVRL1, ADD2, AGPAT4, ALOX12B, AP1M2, ARFGAP1, ARL11, ATP6V1C2, B3GAT3, CA9, CALM2, CASP9, CAT, CD200R1, CDA, CDH9, CDK16, CDK8, CHP2, CLPP, CNGA2, CP, CTSE, CYP1A1, CYP26C1, CYP2C8, DHX8, DIP2B, DNAJB1, DPYD, EEF1G, EPRS1, ERAP2, FADD, GCSH, GOT1, GPR132, GPR37, GPX1, GPX4, GPX6, GSTA2, HDAC11, HNRNPA3, HPN, IDI2, IRAK3, ITM2B, KCNAB2, KCNMB3, KLHL27, KLK3, LDLR, LEPROTL1, LIPE, MARCHF7, MAT2A, MCUB, MRPL28, MT-CO1, MT-ND1, NADSYN1, NFYC, NMRK1, NOD1, NOX4, NUP98, OLFM4, P4HB, PDHB, PHGDH, PLAU, PLCH1, PLPP3, POLR2C, PRKCB, PRPS1, PSMB5, PTCHD1, PTGS2, QRFPR, RAB2B, RAB4B, RAB7A, RAP1B, RBP5, RGS14, RPL13, RPS25, RPS3A, SERPINE1, SLC26A6, SLC30A4, SLC3A1, SLC9A1, SLPI, SQOR, STS, TCEANC2, TFRC, THEMIS2, TMPRSS11D, TMPRSS11E, TUBA8, TUBE1, UBE2N, UGT1A10, UGT2B4, VAMP8, WDR31, XDH
